Paper: PMC10102845 (part 4 of 4)
Source: Rummagene, which extracts columns of genes from supplementary tables. Genes are given as human symbols even where the study used another organism, and not in the table's order.

Column: can-22-2236_supplementary_data_suppst1-st7.xlsx-S4-Unnamed_23
Caption: Supplementary Tables  Click here for additional data file
Genes (2051): CELSR3, IP6K3, ACTA2, IFFO2, IL20RA, BTF3, KLK4, SHCBP1L, LAYN, XAF1, DPP6, C1orf210, SOX17, EGFL6, TTLL10, MAP3K11, IRX1, DGKQ, EN1, RUNX2, ANKMY1, GGN, TFAP2B, ARHGAP36, STC2, EPS15, ADORA2A, NKX2-6, HCK, SH3BP2, GPRC5C, TRABD2A, AFAP1L1, UCKL1, SCTR, DLEC1, FOXI2, SHANK2, EFNA2, PITX1, BNC1, RNF220, NKX6-1, LPGAT1, KLHL34, POU3F2, DYNC1H1, PRAM1, ECE1, L1TD1, B3GNT8, TLX1, SPARCL1, CDKN1C, FOXD4L1, ZFAND2A, FAAP20, MGAT4A, PLEKHM3, DNHD1, BARX1, DKK3, FGFR4, TFAP2C, RARRES2, CHST3, KDM2B, CACNA2D3, SH3BP1, SUSD5, ZNF75A, TOR4A, ESRRG, SOX1, SMIM24, GPNMB, ZNF613, ADCY7, CD40, PRPS1, OSCAR, KCNE3, SPEG, FGF2, RNF17, PRDM8, PDX1, TLR4, GDF7, ZFP64, TRIM15, CNPY3, DLX6, LBH, JAK3, IRX4, CLCN5, PCDHA10, CRYGN, SLC7A14, NUP210, HOXC4, ASIC2, HLA-G, FOXH1, TAL1, LAMP5, IGDCC3, PCDHGB7, TRABD2B, GATB, COX7A1, EOMES, TMEM259, IL23A, POU4F3, C1QL3, ASPNAT, FAM153A, SALL4, C1orf141, HERC5, RUNX3, CHAD, ALG10, CCER2, ANKRD65, POR, TCF21, PIMREG, ACTC1, MAP7, TMEM184A, ADGRB2, ADCY1, PTP4A2, CLDN8, PCDHGB6, ADPRHL1, ASCL1, LY6G5C, PAQR7, FOXN3, ZNF92, RAB12, RIOK1, CCM2, METAP2, AMPD2, GABBR1, SLC17A3, IRX6, RPS6KA1, KLHL6, FJX1, EPSTI1, HPN, FRAT1, TRAF3, AVPR1A, KRABD3, RTP5, GIMAP1-GIMAP5, HYAL2, EGFLAM, UCN, ANKDD1B, NRXN2, MSI1, OSTM1, SNAP25, PABPC3, LGI2, HRC, CSMD3, RAI1, RASAL3, FOXF2, SLC18A2, HAO2, RRAD, DCSTAMP, ECT2L, TAMALIN, QRFPR, FGD5, CYP26C1, GPRASP3, DRC11, HMX2, NID2, SNX21, MT1H, RNF175, WT1, SMTNL2, PACSIN1, SPTBN4, NLRP1, GATA3, RAX, DHX58, CYP1A1, ATP5IF1, CLDN5, CEP120, HOXA3, RAB2A, PAPLN, PJA1, ZNF184, SPMIP8, FGFBP3, OTX2, ACOT11, CIBAR2, RLF, BCL2A1, TBKBP1, IZUMO1, POU4F2, IGF2, REN, CDH23, RNF166, MYOF, SSPN, TSHZ3, MKS1, CAV2, SCGB1A1, IRX3, NOL4, SMG6, GPHA2, KRTCAP3, HPSE2, GNE, IZUMO2, RGPD3, CACNB2, SALL3, SQOR, ALOX12, SCRIB, CCDC178, POM121L2, CXXC1, EBF2, MEX3A, TSPAN33, DYNLRB2, APBA2, YBEY, SIX1, ATXN7L1, SERPINB9, PARVA, LTK, RARB, MGAT5B, MCIDAS, KIAA0930, RARA, CHRM1, CYGB, RHBG, PRMT2, MAB21L3, MAPK10, SGIP1, ITM2C, OSR2, CACNA1F, GRIA4, VWA5B1, ITGAL, CARTPT, FIBIN, ALOX15, BICRAL, ETV4, TBX20, ZNF709, CUX1, LRRC4, SLC27A3, SPAAR, SKAP2, HOPX, SH2B2, PCDHB16, DYNLT5, ITGB5, SRCIN1, TRAK1, IMPA2, UBL4B, VAC14, SLC6A5, NEK6, OLFML1, RASIP1, GP5, TULP1, ANKRD40CL, ZC3H3, CYP2R1, AHRR, KIT, CEACAM21, CD38, CLCNKA, ANKRD62, SDC1, REC8, CLU, INSRR, DAW1, DNAJC15, TNFRSF10C, TRIP6, PACSIN3, PNMA1, RXRB, ITGA5, KLHL1, MARVELD1, CYP51A1, RPP40, BRD4, EDRF1, SCG5, CCDC158, SHISA2, NBPF3, GFPT2, HFE, TMPRSS12, SCGB3A1, BHMT2, COX4I2, CDH20, SP6, ZDHHC7, ADAMTS12, PTGDS, MYL9, MSX2, CDH5, SYNE2, CFAP45, BARHL1, SCUBE3, AMZ1, COLEC11, TP53I11, SMAD3, FAXDC2, VGLL2, CYP27C1, DYSF, TRIO, RIPOR3, HDGFL2, CCR7, KIF26A, PER1, DAAM2, GCM2, MAJIN, MYF6, CROCC, SH2D3C, ALX4, GABRA4, LPP, TBX15, ZNF808, GPR75, KCNS1, DLEU7, BIN1, PCDHGC3, SATB2, WRAP73, TRH, MSANTD3, RGS12, RUSC1, RCAN1, MACF1, PSD2, DMBX1, SPHKAP, SLIT2, DNASE2, AKAP10, ARHGAP45, ATG9B, DOCK2, FCRLB, KIF22, LAG3, DSG3, IL13, FBXO31, WDR90, CCDC184, COL2A1, TRPV3, KCNQ5, SYNGR3, SKIDA1, ERCC4, ZG16B, ITGA4, ACTG2, KRT78, HOXC12, ZNF154, CYB5R2, ACSS1, LMNA, FEZF1, NCR2, SCHIP1, SIGLEC15, ADCY4, F2RL2, SLC14A1, TVP23A, LRRN4, ACTA1, UMODL1, EFEMP2, TBX3, DNAH10, PKP3, FLRT2, DCAF7, ZMIZ2, MSX1, CDHR2, SEPHS1, VPS8, GMFG, NOM1, MGAT4D, FMNL1, GRAMD4, E2F8, SRGAP1, PCDHGC4, NR1D1, CORIN, CLIC6, ASGR2, FNDC1, LRRC32, MCF2, KLF2, CFAP44, FOXB2, HPCAL4, S100A2, ZFP36L2, THOC6, MPPED1, ENTREP2, NEUROD2, MAL, RADIL, SMTN, DDAH1, RNF222, BAIAP2, PSTPIP1, MAP1A, PIEZO2, MPZL1, RABL6, ASGR1, ASXL2, FBLN5, RASGRP4, CD8A, ZAR1, H3C12, KLHL40, GJA3, VIPR1, ATOH1, GBGT1, TNK1, ACSF2, LMF1, GDAP1L1, ADD3, NAALAD2, PRSS27, FGF11, CCDC8, VWC2, LRRC10B, SLC16A4, OR10G7, OTX1, RHBDF1, VDR, DMRT3, PALM, ZNF660, HES5, DGKZ, KIF25, GRHL2, POU2AF3, USP44, ZNF728, EPHX3, FERD3L, RTN4RL1, ASPRV1, DIP2C, SCML4, ADCY5, RPH3AL, LAT, SMAD6, CYBA, ATP11A, ANKRD53, KRT8, LHX2, ZNF75D, PLEC, ICAM3, SOD3, PRSS50, SHF, GSTM5, HOXA1, GAL3ST2, ZMIZ1, MROH6, FOXL2NB, CD81, VAX2, CCNI2, SLC13A3, RAPGEFL1, GIPC2, TESPA1, WNT16, ARL9, NTNG1, NDRG1, ISLR2, LPAR1, PLCD1, VAV1, ARHGEF2, TENM3, DNAJC6, TBC1D28, NKX2-5, THBD, DNAJC14, CLDN10, KIF2B, LRP4, KCNAB3, FOXA1, NCOA2, PI15, GPR146, TASOR, CELF3, KCNN4, GATD3, TNFAIP3, PDLIM4, ARHGAP40, XXYLT1, CTSK, RASL11B, ZNF23, TLK2, SIX3, MYL7, DCBLD1, SLC16A2, GATAD2A, CD34, RPRD1B, DRC1, PHOX2B, PENK, ANK1, ESM1, SLC12A5, NUAK1, PAX3, PPP1R16B, CR1, IRX5, PBX3, NAALADL1, PRLHR, TNXB, GRK3, TBC1D30, SERPINB5, SLC12A4, C1QL4, HELT, GP9, IL6R, HOXD11, SNTG2, DNAH5, TCAF1, EYA2, FXYD6-FXYD2, ALDH4A1, HS6ST1, DCLK1, RGMA, MIXL1, FRMD4B, TMEM54, OLIG3, WNT5A, TRIM69, CNMD, DAB1, ZNF274, ZNF577, H3C6, ABCC9, SHROOM1, PROP1, CLIP4, GPR68, CLIP3, ORAI3, MEIS1, PCDHGA4, RNF223, CYYR1, ARL5C, ABCB1, PLXNC1, HTR1B, NTRK1, NOX4, NPAS3, EFS, LCTL, SEMA6C, POMC, TRMT44, TCEAL7, ADRA1A, ADCY8, PGLYRP1, OR10AD1, HOXC11, TFF3, PCDHGA2, SPRING1, TBX4, OTP, ANKRD6, LGALS2, NCOR2, ZIC4, BCL2L11, STAB1, ITGA9, PDLIM3, STX2, GLIPR2, HOXD9, DDX18, CHI3L1, PTGIS, RHCG, TRPC3, BCL2, NKX2-4, RGS17, MAFF, ERAS, ASPG, SOWAHD, HOXB6, SALL2, CA3, DICER1, ZNF311, OLIG1, TRPM8, PSKH2, PTPN2, KCTD15, SORL1, CFLAR, STAP2, BMP2, TMOD1, MBP, BCL2L10, LVRN, TRIM40, DCLK3, FOXK1, ZSCAN12, RIPK3, DCAF15, LY75-CD302, BMX, SLC32A1, ZMYM1, EFHD1, FIGN, PAX6, EXOC1L, PANK3, NAGS, AOX1, RAB31, FEZF2, EMX1, PTGDR2, ICAM2, SYCN, FAM20C, KCNE5, SEPTIN4, FAM107B, GAD1, ABCA3, WAPL, NPAS2, GALNT16, ODAD1, HTRA3, ZSCAN23, SPMIP5, PCDHB15, ASCL4, SNX32, CYP2A13, TET1, NFATC4, MAP7D2, CNR1, TFAP2E, MEIS2, ZNF706, PTPRN, PTCH1, SPMIP6, ETV7, SLC7A3, LONRF2, SLC43A3, PBX1, PLEKHB1, SLCO1C1, SPARC, PRSS16, RSPH9, DBNDD2, SPOCK2, PROX2, CTPS1, SMIM1, PKLR, DNAH8, NR1I2, ESR1, NR5A2, SP9, GABRA5, NOD2, VIM, PDLIM2, SERPINB1, ZNF438, OTOP3, PDZD4, KCP, LIMA1, SLC26A4, GRIA2, PDPN, DGLUCY, MDGA2, TCF24, P2RX5, CHN2, VSIG2, CREB3L1, H4C9, ITPKB, AKAIN1, LRAT, SEMA3C, SP3, CXXC5, FOXB1, RASSF2, RBM38, PAX5, GUCY2D, RGN, VSX1, SYNPO2L, EIF1B, KCNS3, NKX3-2, EGLN3, TACC1, NCAM2, NADK, TCEAL5, NGFR, FRMD1, LTA, GATA6, TNFRSF13B, NXPH1, PRR5, EMILIN1, CIT, TLN2, DLX2, CAVIN1, STAC2, SHH, RGS20, SIX6, USP6, PLCB2, SLC49A3, PCDHGB4, PAMR1, TBC1D16, DRGX, FGFR1, DES, IDH2, SLC35D3, WDR86, CEP85, HLX, ZNF648, PHOX2A, NKX2-1, WNT3, NUDT10, TPM2, SNX29, NKX6-2, TFF1, CCDC177, TTC28, SERPING1, ARHGAP27, PCDHGB5, NYAP1, CACNA2D4, CA5A, CHST8, RBBP8NL, IRF2BP1, DUOXA2, OTOP1, CLDN14, DUSP29, TRIM14, CHST11, NTHL1, VSTM5, ARHGEF10, POU4F1, LIME1, S100A16, LHX4, TNFSF13B, CMTM5, SLC16A12, NOBOX, PAX9, EDNRA, FER1L5, NRN1, SIK1, KLF13, GATA4, SLC35D4, CHRNB1, CARD8, TSPAN10, FAM131A, UCP1, LDLRAD4, HHEX, TWIST1, NTF3, EFCC1, SSB, PSORS1C2, PRDM11, FAM162B, PHLDB1, PAX8, DEUP1, ACP5, GRM4, SP7, CYP11A1, OR1A2, UBA7, PEAK3, CARMIL2, CBX5, ZFHX3, OPLAH, NXN, PCDHGB3, CUL1, RHOH, HAND2, SPRED3, ZIC1, TMBIM1, MGARP, GPR25, WNT10A, TMEM106A, PHC3, LPIN2, KCNQ1, PLPP7, SYNGR1, TEX35, SNX5, HOXC10, LOXL1, DISP3, CPLX2, RAPGEF5, EBF1, HSF5, LBX2, FBN2, MACROH2A1, COL9A1, ST6GALNAC6, CYP2F1, GRAMD2A, SARM1, TNFRSF25, CYP27A1, IL2RB, PPIF, PTK7, HS3ST1, GSTM1, DDR2, SLC6A3, IHO1, CALCOCO1, CRHR2, FERMT3, LIMK1, LEFTY2, MYO7A, TPTE2, RFX4, SLC45A1, CMTM2, KIAA1614, SLC16A11, FLNC, CD300A, KLF8, FAM222A, ZNF141, ATG101, MAST4, ZFYVE28, FBXL22, GLI2, DPYS, CASR, TMEM235, NNAT, NACAD, FSTL1, ARHGEF10L, KCNH2, ALX3, PCSK6, RASL12, LARP1, GPX7, TPM4, NPHS2, C1orf94, P2RX1, FBXO17, ISL2, H4C6, PLAC9, TBX1, PROM1, ACOX2, SHROOM4, TEAD1, PDLIM7, HEYL, NR4A2, PLEKHA4, ANXA2R, APCDD1, GINS4, C8orf88, MLC1, TEX22, HLA-E, IGIP, CPT1B, CHST12, CCNK, IL17C, FAT3, TP73, SFRP2, EPS8L1, MAGI1, TOPBP1, HDAC4, C1orf87, AURKB, PDCD1, TMEM35A, FXYD2, MGST2, TACR2, FAM193A, ZPBP2, AHSP, KLHL21, RNF145, TTC34, SRPX2, TIFAB, FOXD3, SNX12, CCDC81, TLCD3B, PRRG2, CAPG, NEXN, TTYH3, RPP25, ID4, NOTUM, IL40, LMX1A, F2RL3, PFKFB4, UBE2D1, HIF3A, AQP1, GSTM2, CD248, CXCL6, SUN1, POU2AF1, ARL10, SPATA19, SQSTM1, RBPMS, BLM, CFTR, EIF4A2, PRAP1, ARHGEF4, MFAP2, ADCY9, NUP42, ST8SIA1, PIGW, CFAP74, TMEM176B, PACS2, LHX6, ACER1, ELF3, SLC10A5, AQP2, CRHBP, FGF8, SMIM21, SHC1, COCH, GAPDHS, FAM151B, ESRRA, CLASP2, FZD2, ZNF573, HOXC5, ATP5MC2, ADAMTS9, EREG, TRIM66, CPNE2, MBNL1, DRAXIN, LHX9, OVOL1, ZFHX4, TMEM18, LTC4S, FCER1A, RETREG1, SASH1, SLC7A4, MEOX2, SOCS3, MYOZ3, PRDM14, FHL2, TMLHE, CRISPLD2, CLDN4, AMT, GALNTL5, PCDHGA10, GSN, KANK2, KCTD10, TEK, ARHGAP23, ARHGEF28, NHLH2, EGR2, MRGPRF, ABHD12B, SEPTIN9, SHMT2, BUD13, OR1F1, SOWAHB, CNPY1, ZNF322, ERN1, PM20D1, GREP1, SLC16A5, MYLK, CAMTA1, SLC10A4, NOTCH4, TBR1, OXCT1, CHAT, FILIP1, SKOR2, FGF19, CPXM2, RUNDC3A, RASGRP1, DHX36, SELENOM, TSPAN17, ANKRD13B, SLC25A39, CCDC33, PON1, OGDHL, SCAND3, WFIKKN2, TBX18, TRABD, FGFR2, IFNL4, PADI2, DLX5, SP8, MYOG, CERKL, AKR7L, PRR15, PFKL, TACC2, SHOX2, VAX1, WFS1, CDH3, PGLYRP2, GTF2IRD1, PRKAG2, DSC3, PLEKHO1, RHOJ, PRKAR1A, PCDHA11, TIPE3, TMEM33, GPR149, FBH1, EGFR, EFEMP1, AOC3, PLD3, DLX1, MYO18A, TMEM239, SLCO4C1, PAX2, WASF2, KLHDC7B, FOXP4, MECOM, ZNF777, MAB21L4, HOXB13, EHF, SLC38A7, FIGLA, NFATC3, OR1E1, ABCG4, CCK, NECTIN4, NR2E1, SOX3, CRYGD, WNK3, IQGAP2, PCDHA7, COPS8, SIM1, TMEM119, TGIF1, LRRC17, EN2, ITPR1, NUCLEOLIN, AOPEP, TCEA2, SLC12A8, CLCF1, MTMR7, AGRN, SLC17A9, HOXD3, HLA-F, ZMYND15, GRIK2, A1BG, DAB2IP, MCOLN2, NFATC1, NWD1, GPR26, RIN1, ACOT7, CR1L, LRRK1, SH3PXD2A, MFAP4, JAK1, TEX46, LDLRAD2, PCDHB13, DOCK11, OSR1, TUBA3E, TMEM174, CEBPD, FAM3A, ODF4, TAFA3, LATS1, OCA2, FEZ1, DEFB118, ZIC2, PLTP, PRSS3, PLEKHA6, PCDHGA5, ULBP1, INSIG1, ACVRL1, BTBD19, MYBPC1, INA, PRICKLE2, TBCA, SCNN1B, IL11RA, PLLP, PLEKHA7, RTL4, CNN1, DOP1B, LYN, CLXN, TLX3, XYLT1, FAM181B, FYN, GPRASP2, CDK2AP1, SLC2A3, LIMS1, TMEM121B, PARS2, FBRSL1, ANKRD33, MYOM2, ANO8, C10orf90, ARHGEF38, CCDC181, IRAK3, UBXN10, SLC44A4, PPFIBP2, LBX1, PGS1, PTPN22, KIAA2012, MEX3B, PRR15L, IER3, BHLHA9, ONECUT1, MDFI, PLAAT5, CYB5R3, LRRC7, SNAI2, RAP1GAP, EVI5L, KLF11, RUSC2, DCTN1, SLC26A8, STRA6, ZNF106, KLHL26, DSE, TAGLN, TCF12, FOXF1, NOL4L, KIFC3, SHROOM2, ESAM, GCNT2, KRTAP5-11, TLX2, HCN1, ZNF678, LY6G6D, MYCN, TERT, PLEKHA2, ETV2, CLMB, UNCX, SLC17A6, PLAT, SLC15A4, SEC61A1, ZFP42, SYCP1, H4C13, PDGFA, ITPRIP, KRT7, COL1A1, DLX4, NYNRIN, PITX2, IMPA1, APOBEC3F, RAB42, NKX2-3, PCDHGA3, KLK10, TLR5, FOXC1, CAMK2A, PFN3, TF, GDF6, TMEM17, PRDM13, KIAA1210, CBX7, PYCR1, NAT8, TBX2, MAP2, CIDEA, RPTOR, ZIC3, CD27, ARHGEF17, KAZALD1, IGF2BP1, MEOX1, TUBB6, CSGALNACT1, GPR84, ARL8B, SSTR4, PAX1, PSD3, CAVIN3, LRFN2, CLEC3B, DLG1, LRRN4CL, CDCP1, PGLYRP4, NEUROG2, CDX2, ISYNA1, HCRT, CX3CL1, TBPL2, KRT72, MAGEE1, PDE10A, PLBD1, PRKAR1B, TEX14, MAF, TMEM269, HOXD8, TJP2, GPRASP1, TMEM255A, NHERF2, MYH9, HVCN1, INCA1, RBFOX1, COASY, RINL, PCDHB6, ANGPTL2, JAML, DMRT2, INPP5F, SLC16A3, TCF23, TSPAN4, ST18, LANCL2, GSDME, RBP1, RNASEH1, SOX7, GPR153, ITPRIPL1, SP4, CTNND2, HTR6, FFAR2, GFI1, MYF5, CEP295NL, FBXL14, IKZF4, GPX6, NCS1, CDYL, EIF5, GABRB3, MEF2D, ITGA11, SOBP, CAVIN2, CDHR5, RGL3, SPATS1, BCAS1, PHACTR1, CYBRD1, NHSL1, HOXD4, LMO3, TESC, CPT1A, PCDH1, PALMD, TPCN2, GPSM1, SOX11, DTX1, GPAT4, KCNC4, MEGF11, WFDC6, NFIB, NEUROD1, SDK2, ADAM8, ABT1, BARHL2, HLF, CTNNA1, ACTN1, SERPINF1, CUX2, LRRC74A, PRRG3, PRDM1, SOX21, CCN4, SYNGAP1, ZC3H12D, SACK1A, LY86, LTBP3, LIN28B, GPX5, ALPK2, PPP1R11, ZFYVE21, GPR35, BICC1, MYO15B, ECE2, SERPINB6, VWF, RABGAP1, CFAP100, LY6K, SFTPD, SOX6, MTCL3, GJB6, IL17D, CCDC17, TMEM63A, AKNA, CD63, ABAT, PTPRU, HLA-DPA1, NFIA, MST1, TCF7L1, PRAG1, CPED1, LHX8, CYTH3, LRFN1, PTHLH, ALDH1A2, ADAM19, ALDH3B2, FZD7, RNH1, ROS1, TMEM94, SLA2, HAAO, SLC35G2, FOXP1, TCL1A, PRKCB, C22orf15, MNX1, FAIM2, ILDR2, MTSS1, LHX5, CEBPA, XPNPEP2, PPM1L, SLC17A8, GNGT2, ALPK3, ANKRD33B, TMEM196, LTF, ALX1, FOXE1, ONECUT2, TAC1, PRMT2IP, TRAF3IP3, FN1, REX1BD, MIB2, CPLANE1, FOXE3, SLC8A3, CT45A3, PRIMA1, CAV3, BTAF1, HOXC13, BAGE, SOX2, EGLN2, KLHL33, HAPLN3, PINLYP, NAT2, H2BC10, SYNPO, LHX1, CXCL14, S100A4, ADGRL4, FXYD6, RBM47, RASL10A, CRACDL, NFAM1, DMRTA2, GTF2B, XDH, SOX9, MT1A, NOX3, TMEM51, LDAH, HOXD12, SLC6A19, KLHL29, STAT5A, SOX14, KCNJ12, MUSTN1, SORBS2, IFNL2, HIC1, PIP5K1C, KCTD1, ACSS3, SPAG6, CLDN11, ADORA3, ALLC, KIZ, PCDHB10, BTBD18, EVA1B, FRK, PKNOX2, VGLL3, TYROBP, RASSF1, TK2, RGS22, GRM7, RIMS3, GSC, EPHA10, MATN4, CHCT1, ST8SIA3, SLC2A2, NTN1, PPCDC, RNF207, TGFB1I1, CSF3, ZSCAN18, MKX, FGF5, SLC25A42, TNFSF4, MTCL2, ISLR, ERN2, ECRG4, EYA4, TMC2, WIPF1, TTC39A, AGAP6, BPI, GP2, ROBO4, S1PR4, CORO6, TMEM161B, KCNA3, SLC25A2, UNC13D, LEP, PHF19, COL6A1, TMC8, TRIM61, SLC38A2, GPR150, SLC22A8, TP53I13, GPX3, ADAM30, GJA4, SERP2, C17orf107, C1S, PTF1A, CDO1, PRR5L, HPD, GSX2, H2BC11, AKAP13, COL4A6, CPN1, DHRS4L2, ATAD3B, LAMB1, EXTL1, POLA2, ZNF621, GLIS1, ITIH5, VSNL1, CFAP161, NCOA5, ARID5A, PCSK1N, ANKRD7, NSD1, LIMS2, USP30, IRAG1, POPDC1, CPXM1, MAMDC2, GNG4, ADGRG1, PODN, PCDHGA8, GAREM2, SEC61G, DGKA, EMILIN3, SMAD7, RFX8, NKAP, DRD5, PRAME, PARP8, ZNF358, LRFN5, OTULINL, SLC25A18, UTS2R, FZD5, UTP6, KCNK3, SFRP5, TMEM177, LPA, GSPT1, VAMP5, CABLES1, NRG1, FCGRT, KCTD19, HSPB6, PTGER4, TSTD1, MRTFB, ARHGEF39, HLA-A, FAM53B, HOXD13, POU3F3, ELN, GCSAML, HAPLN4, B4GALNT3, CYP26A1, AKAP12, ZBTB46, MCF2L, PAPOLA, ARSI, M1AP, LUC7L, NKX2-8, MXRA8, KLHL31, NRM, DNAH1, TADA1, DNAAF6, SMIM10, MAGIX, FOXL2, NEFM, GLI3, IL32, PARP6, NOL3, IFITM3, THBS4, DENND2B, CLEC14A, TMEM171, MICAL2, NODAL, CCDC180, NKAPL, PYGM, CYTH2, IFFO1, BCL3, INPP5B, PRRX1, PLXNB2, GREM1, BHMT, KIAA1217, ARHGEF19, TANK, ALKAL2, DOK1, LTB4R, SIM2, PPP1R14A, TPRA1, CITED1, NRP2, TOX2, NR2F2, AKAP19, PTPRF, SPOCD1, EOGT, PRKCZ, TSPOAP1, SLTM, ADGRF3, ERICH1, WNT2B, CPLANE2, C1QTNF12, ZNF732, CALY, SBNO2, HLA-DOA, INF2, LDB3, MCC, KCNAB1, TPO, ANKRD23, PAX7, H1-1, FOXD2, ZNF48, ZIC5, MMP14, TM4SF1, ARX, RARRES1, ENPP2, LRMDA, KCNIP2, POPDC2, TINAGL1, HMGA2, NOVA1, GLYATL1, SLC34A3, ARID3A, RRAGC, SIX2, TMSB4X, DIAPH1, MYO10, MRPS23, PCDHGA6, NPR2, DIRAS3, NHLRC1, HAND1, ANXA6, PTPRN2, ENG, DRP2, UPF1, MDGA1, KCNQ4, PLEKHH3, WNK4, COL5A2, DBX2, CHLSN, GOLGA3, MRPL33, DMC1, TNFAIP2, ANKRD39, SSH1, KLK13, MAFB, ATP2B4, RSPH6A, ARHGEF25, ZBED8L, VCAM1, GPANK1, DDIT4L, UFSP1, TIMP2, CHST6, PAQR9, HMGB1, PXDC1, TBCD, THY1, TNS1, METTL24, AJUBA, ABCG2, YOD1, NBEA, EEIG1, GREB1, ICAM4, RIIAD1, NR2F1, GJD3, TFAP2A, OSM, POU3F4, PDE4D, CD93, GRHL3, PRPH, KIF5C, RIPPLY3, KLHDC8A, RASGEF1A, ZBTB8A, ATP1A2, FBXO40, DBX1, OSBPL5, CHI3L2, HORMAD2, ZNF12, NDUFS2, SSTR1, CFAP53, FGF18, PNMA8B, C9orf152, SORCS1, BCAT1, PTPN6, CD300E, PROCA1, NDRG2, NID1, RAMP2, SLC4A11, FLRT1, BLNK, AP5Z1, HCN4, OCSTAMP, HSF4, MAPRE1, SMARCA2, RUFY3, ACAP1, DLD, ZNF90, ACOX3, PCDHGA9, C1QL2, PCDHGA12, UACA, SYCP2L, VSX2, TSPAN11, NKX2-2, GLIPR1L1, CFAP95, ARSG, C1QTNF9B, BARX2, CD9, KRT86, ADAM33, MARCHF8, STK3, ARC, PTGR3, COL7A1, EVX2, CXCL5, TXNRD1, WFDC2, PDGFRB, CLCN4, HOXD10, RAB17, FCHO1, MAFG, SPON1, SKOR1, PDE4B, OR4A15, FOXD4, MAD1L1, ID3, SLC2A14, FOXG1, NEUROG1, CSDC2, PAK6, PAQR4, WNT3A, FCGR1A, CCND1, PARP15, ZYX, SYNE4, CBLN4, PAPOLB, FXYD1

Column: can-22-2236_supplementary_data_suppst1-st7.xlsx-S5-Unnamed_12
Caption: Supplementary Tables  Click here for additional data file
Genes (7): TNR, PEX10, SERTAD4, CPEB4, CARMIL2, POU6F2, PRDM16

Column: can-22-2236_supplementary_data_suppst1-st7.xlsx-S5-Unnamed_22; can-22-2236_supplementary_data_suppst1-st7.xlsx-S5-Unnamed_23
Caption: Supplementary Tables  Click here for additional data file
Genes (11): CARMIL2, HAND1, POU6F2, ZIC4, ARHGEF16, ZIC3, TNR, PEX10, SERTAD4, MSX2, CPEB4

Column: can-22-2236_supplementary_data_suppst1-st7.xlsx-S6-Unnamed_12
Caption: Supplementary Tables  Click here for additional data file
Genes (347): FES, PPP1R1C, HECW1, SERPINB11, DPP6, CHST7, LMX1A, HSPB6, PPARGC1B, MAP6, BATF3, IRS1, PMEPA1, CNTN4, FRZB, AMPD3, PTGDR, GAS2, BOLL, CDX2, IGF1R, ST3GAL4, DLGAP3, CNTN1, PHOSPHO1, RADIL, FARP1, CASZ1, SEPHS1, QPCT, USP37, LEPR, THSD1, EPB41L3, TAGLN3, TRIM2, TNFAIP8, DMRT2, IGF1, TP73, EBF3, CENPVL3, ABHD2, FAAP20, HMCN2, PTP4A3, SPTBN4, NOTO, ABLIM1, GREM2, TMEM37, MCCC2, TUNAR, APBB2, PRDM6, CABYR, WNT5A, CHODL, NEUROG1, ZNF608, CD8A, SORD, B3GNT9, MISP, GPR176, TPM1, KCNB1, H4C12, KAZN, DTNA, ALOX12B, CPNE8, SLC36A4, KCNIP2, MLNR, KLK12, GSC2, LSAMP, IGF2BP1, SGK1, GALR1, UMODL1, PRSS16, PHACTR1, DACH2, ZNF804B, GLT8D2, GSN, GRM2, FAM13A, OSBPL9, FBXL16, CTNNA2, MTUS2, NR2E3, SLC6A3, OR2I1, ZNF578, KCNIP1, ALOX15B, TMEM240, GPR156, SRARP, CBR4, MAJIN, SRD5A2, RHOD, SCGB3A1, AJAP1, PATE4, SMCO4, ZC3HAV1L, SPMAP2L, VPS26C, NEUROD6, CXCR4, PDCD4, KCTD1, AARD, CRYGN, SSPN, FBXO27, ZNRF3, HNF1B, CH25H, VGLL4, ACACB, GALC, FABP3, GATA4, RNF220, NR3C2, TMEM154, FFAR4, SRRM1, LY6H, ACSL5, KCNJ8, HS6ST2, FLNC, ZNF439, ATXN7, SSTR1, SLC38A10, TRPM2, MEI1, SOX5, BMPR1B, CLXN, GALNT18, CACNA1H, DLX4, IGSF22, ZFP69, LOXL4, CD44, POU3F1, WIPF3, FGF13, CCNP, CELSR1, FAHD2B, POMC, ZNF423, MITF, ADAM32, NCOA2, SNX31, FBXL2, LYPD1, AGTR1, SIX1, CLCN4, NCR3LG1, ABCC3, SMIM12, KCNH8, TOX2, GNAI2, SFRP1, TFR2, LDHD, ETV1, SLC12A5, SLC10A6, ADD2, WNK2, EPO, H3C3, AUTS2, FBLL1, CDH23, GPR88, DSCAML1, NKX2-3, SPTSSB, HMX3, ESR1, SKAP1, DACT2, CACNA1D, TMEM59L, EGR4, ADRB3, KIF19, BRD9, VSTM2A, KRT19, ARHGDIB, TNXB, STARD8, MNDA, S100P, SMPD3, ADGRB2, ANKK1, FAM78A, SECTM1, NKAIN1, PRKX, KLRG2, PCDHB16, DIRAS2, NHS, B4GALNT2, ACTN2, TENM2, SYT7, ZFP90, NALF2, JAKMIP3, KCNN2, TRIM71, PLXNC1, LPL, FOXB1, TRAF1, SHISAL2A, LHX4, TM6SF1, JPH4, NKX6-3, LHX3, LDHB, EMC4, FBLN2, GPR83, EREG, PPARGC1A, DYSF, KLF14, PF4, IMP4, CCDC33, LHX9, CCDC178, NTF3, KCNH4, SYNPO2, ECHDC1, NR4A1, F3, CIBAR2, KL, STMND1, ESR2, PTCHD4, ATP2A3, PRDM16, SERPINB13, FOXF1, NHLH2, MRPL36, RUNX3, VOPP1, ZSWIM2, SLC30A10, GSDMD, RAD51AP2, C2CD4A, CHD3, TENM3, REM2, ADAM8, CBX4, PLCH1, ANK3, SMOC1, SYT16, ADAMTSL1, OAT, GRIN1, ARSI, XXYLT1, PTGS1, PIK3R5, KANK3, ANKRD34A, TNFRSF11A, LMO1, MAP6D1, TXNRD1, SLC60A1, RHBDD1, VAX1, VIPR2, PTPRM, ASS1, CTSZ, EFCAB10, HOXD11, CELF4, DRD4, CDH13, OXR1, TRIP10, MFSD2B, H3C6, ZNF385D, RYR2, SLC27A3, ACP7, SUSD3, FZD5, PTGER2, NEFH, TCF4, CHN2, SLC6A20, ANGPTL4, BSX, VWA3B, GRM7, ADAMTSL2, DISP2, PCYT1B, TAFA2, EPHA3, SKOR1, RAI1, CELF2, CBX8, TBX1, PTCH2, PAX5, PATE3, RNF32

Column: can-22-2236_supplementary_data_suppst1-st7.xlsx-S6-Unnamed_22
Caption: Supplementary Tables  Click here for additional data file
Genes (541): MAP3K12, SHQ1, CNTN1, SP9, CALCOCO1, EMC4, CBX4, MAP6, PTCH2, HS6ST2, ACTN2, SLC6A20, POU4F3, KCNJ10, SKAP1, DDI1, IGF1R, GJB4, ABLIM1, FLNC, HBM, HSPB6, PPARGC1A, NKX2-3, MAP6D1, H3C3, OSBPL9, HTRA4, PLXNC1, MISP, GRM7, NR3C2, ISL1, GPX5, CD109, FOXF1, EGR4, SLC38A10, SLC27A3, NDUFS6, SIX1, SLC30A10, F3, ZNF775, PLSCR5, PDF, MRPL30, CYP1B1, JDP2, CELF4, ERICH6, ACACB, CCNP, SHC3, KCNH8, ROBO3, ZNF439, GALC, CCDC13, ACP7, ID4, ZNF496, LDHD, SLC12A5, ENKUR, INTU, ESR1, NEXN, FOXP4, PF4, ZNF704, ALOX12B, SMPD3, PCDHB16, ADAM8, GATA4, VOPP1, DLL1, RRAGC, SLC36A4, TPM1, BSX, PDCD4, TBX2, MAL, ASCL1, SORD, TFAP2C, FAM174B, GNAI2, SSPN, ADAMTS1, GLT8D2, CBX8, CTSZ, HOXD1, MLNR, ETV1, OR1F1, RASSF10, SLC44A4, PDGFRA, S100P, PCDHGA7, ZNF804B, FRZB, UBD, ZNF136, RNF220, DUOX1, CD8A, NUMB, KL, NEUROD6, REM2, SPTSSB, ZNF311, ID2, ELFN2, RPRM, SOX9, TOX2, REPIN1, NALF2, PARP11, DISP2, SYNPO2, TMEM37, TUNAR, CELSR1, TDRD5, BDNF, LMF1, CDH23, EREG, CH25H, OLIG2, NR2E3, B3GNT5, MAJIN, ANK1, ARHGDIB, PITX1, KCNJ8, ITGB8, CLXN, SERPINB13, SLC6A3, BCAT1, DMRT2, AJAP1, KCNN2, LDHB, NR4A1, FMN2, ZFAT, CTNNA2, KLF14, BATF3, CDH13, STARD8, GMPPA, KCNA10, WNT7B, STOX2, SYT16, CBR4, SRARP, HMX3, CHST7, TMEM209, UMODL1, NKAIN1, HECW1, FXYD4, SPMAP2L, FOXF2, SERPINB3, KRT15, FBLN2, FGF13, AUTS2, NEUROG1, STMND1, TNRC18, ADAMTSL2, DACH2, KCNH4, FAM53A, PLCZ1, CENPVL1, TM6SF1, GPR83, CCNA1, CORO6, IGF1, KLK12, RARRES1, TMEM86A, GSN, XXYLT1, NCOA2, SEMA3C, VWA5B1, LANCL3, DLGAP3, CXCR4, FAHD2B, TRPM2, LY6H, GALNT18, MTNR1A, ARSI, RADIL, ZNF578, CRYGN, ZC3HAV1L, ZFP90, PRKX, HOXC12, DYSF, FOXL2NB, GRM2, CYP2U1, KANK3, WNK2, H4C12, FRY, SHISAL2A, SPTBN4, TP73, CCDC178, LHX4, ZSWIM2, ANKRD11, DLX4, CPNE8, B3GNT9, SLC10A6, PHACTR1, ADPRH, PHOSPHO1, RHOD, PRDM6, FAM78A, FBXO27, ZNF711, FOXA1, LMO1, ADD2, TNFRSF11A, PRR18, ASB18, SMCO4, HOXA13, SLC18A3, HEY1, OXR1, HNF1B, GPR156, SRI, NOTO, GBX2, EN2, SLC44A5, MITF, FGF12, TET3, IGF2BP1, VWA3B, CIBAR2, ANKRD34A, DRD4, ASS1, IMP4, AP3B2, ANGPTL4, TNFAIP8, PRMT2, KLRG2, GPR88, OAT, CATIP, CABLES1, VIM, C3orf80, PATE3, GPR176, EFCAB10, CEP192, ADAM32, GSC2, EPHA3, MEI1, PTGER2, ESR2, ALOX15B, SOST, NTF3, RNF32, SFRP1, CACNA1D, ZNF219, FBXL16, GREM1, VAX1, TRAF1, NPB, LOXL4, THAP11, KAZN, ABHD2, PPP1R1C, SUSD3, PTCHD4, PCDHGA1, GALR2, POU3F3, NRN1, PRSS16, USP37, CHD3, KLF13, ANKK1, H3C6, GALR1, EPB41L3, SARM1, TBX1, NCR3LG1, DNAJB12, EVX1, RAI1, H2BC3, FARP1, AMPD3, BMPER, ZNF423, CA14, UTS2B, RAD51AP2, SOX1, SNX31, TRIM32, NKX6-3, CACNA1H, SSTR1, PATE4, CHSY3, RUNX3, TBX3, AARD, ATXN7, BRD9, EBF3, DIRAS2, TDRD10, ZNF608, AS3MT, TRIM27, PMEPA1, KIF21B, ID3, CABYR, INTS6L, PIK3R5, TCF4, TMEM154, SYT7, IRS1, APBB2, ARHGEF16, ALOX5, FAM47C, KCNIP1, C2CD4A, TGDS, PLCH1, GAS2, TXNRD1, SNX10, NRROS, LSAMP, ACSL5, NEFH, MKX, LHX3, DCDC2, ECHDC1, SIM2, FZD10, GLYATL1, KCNIP2, FAAP20, NEK9, ATP2A3, PCSK1, PCYT1B, KIF19, TENM2, ST3GAL4, PAX5, FES, GSX2, ZFP92, TNFAIP2, PPARGC1B, MSX2, SOX5, HSPA1B, BMPR1B, ZFP69, WNT5A, LEPR, THSD1, KCNB1, GSTCD, NPY4R, THBS2, RYR2, TOB1, BOLL, NHLH2, TMEM59L, DACT2, CILP2, JAKMIP3, FFAR4, FOXD4L1, SRD5A2, SECTM1, AGTR1, LAMP5, BAMBI, TRIM2, PSMD14, HOXD11, NCKAP5, EXOC3L2, PROX1, PAX2, OXTR, EPO, DSCAML1, TENM3, SOX14, GRIN1, TNXB, SLC2A11, SNX16, WIPF3, FOXB1, ZNF385D, FBXL2, TRIM29, VSTM2A, FAM13A, FEZF1, CELF2, SLC60A1, ADIPOQ, NMUR2, MFSD2B, LPL, ZIC5, CDX2, SGK1, SPRY1, ARHGEF19, NRSN2, LHX9, ZNF671, RCCD1, TAGLN3, QPCT, SRRM1, CHODL, TRIP10, RCSD1, DTNA, GSDMD, TMEM240, FOXC1, MCCC2, ZNF486, JPH4, CPT1A, LRRK1, SOCS1, SCGB3A1, PTGS1, KCTD1, PTHLH, HERPUD1, SCAND3, SKOR1, SCIN, RASGRF2, ZNF296, CNN3, CD44, ZNF132, PTGDR, ANK3, C1GALT1C1L, PTGS2, TAFA2, SALL3, PABPC3, VPS26C, LHX2, RHBDD1, VGLL4, NHS, FZD5, MNDA, B4GALNT2, ADRB3, CLCN4, POU3F1, ABCC3, ADAMTSL1, FABP3, TRIM71, SEPHS1, TFR2, MTUS2, HOXB3, FBLL1, DMBX1, LYPD1, HHEX, IL15RA, POMC, PTP4A3, LMX1A, CASZ1, AFF3, CCDC33, SMOC1, EXO5

Column: can-22-2236_supplementary_data_suppst1-st7.xlsx-S6-Unnamed_23
Caption: Supplementary Tables  Click here for additional data file
Genes (544): ZNF671, ETV1, FXYD4, PHOSPHO1, AFF3, SLC38A10, MAP6, ABLIM1, LHX9, RASGRF2, INTU, KIF21B, OR1F1, FARP1, TXNRD1, PTCHD4, NCKAP5, NHLH2, LDHB, FOXB1, NUMB, SIM2, CENPVL1, HOXB3, SOST, SLC6A3, PTHLH, KCNH4, EREG, TENM3, INTS6L, PROX1, TP73, ANGPTL4, GALR1, SGK1, IL15RA, ADAM8, CPNE8, AS3MT, HERPUD1, REM2, CNTN1, GALR2, ABHD2, VOPP1, C3orf80, LOXL4, HS6ST2, SSPN, SPMAP2L, PRR18, CORO6, GJB4, STMND1, PIK3R5, PAK6, EBF3, FAM47C, BSX, EPB41L3, ITGB8, PPP1R1C, FBLL1, GRM7, TAGLN3, HOXD1, PTGER2, NRSN2, SUSD3, SKOR1, ZNF219, TOB1, PLCZ1, DLL1, CD109, PLSCR5, HMX3, NTF3, OAT, SERPINB3, GLYATL1, BOLL, KCNH8, LEPR, TBX1, CASZ1, WNT5A, TET3, CYP2U1, EXOC3L2, EVX1, TBX2, STARD8, TOX2, TRIM27, TBX3, NRROS, PATE3, DSCAML1, FOXP4, PDF, AUTS2, GPR83, FOXL2NB, PTGS1, POMC, VSTM2A, ADAMTSL2, CILP2, ZNF711, BDNF, RAI1, CDX2, NALF2, EFCAB10, PITX1, PTGS2, AJAP1, REPIN1, ZNF608, CHD3, NHS, SMOC1, PLCH1, DUOX1, MEF2B, KCNA10, SP9, TRIM29, DCDC2, MITF, THAP11, APBB2, CALCOCO1, KL, ANKRD11, SOX1, ZFP92, TNXB, RYR2, TNRC18, CABYR, HOXD11, XXYLT1, DACT2, RARRES1, RCCD1, GATA4, SCGB3A1, SALL3, FAM78A, POU3F1, SPTSSB, HBM, CCDC13, HOXC12, PRSS16, PHACTR1, CELF2, SOCS1, NKX6-3, NPY4R, CA14, RHOD, PDCD4, TENM2, SNX31, CCDC33, FZD10, TAFA2, NR3C2, KAZN, MRPL30, TRIM2, C2CD4A, SYT7, HEY1, SSTR1, ADAMTSL1, EN2, ZIC5, HHEX, ST3GAL4, GSC2, CH25H, IRS1, FAM53A, SLC18A3, PAX2, LANCL3, USP37, ZNF804B, SHC3, FGF12, GPR88, ZNF439, CELSR1, RUNX3, FLNC, BMPER, TDRD5, ERICH6, IGF1, MAP3K12, NRN1, UTS2B, RNF32, ZNF704, CD8A, ZFP90, FAHD2B, OXTR, KCNJ8, NEUROD6, LHX4, LMO1, DIRAS2, RAD51AP2, NPB, SEMA3C, SLC6A20, FRY, H2BC3, PRMT2, SARM1, PATE4, CEP192, ARHGEF19, ADRB3, SLC27A3, ZFAT, MKX, BATF3, MTNR1A, ZNF423, FBXO27, PARP11, NOTO, ZFP69, VIM, SMCO4, GRIN1, ATXN7, TM6SF1, WNK2, TNFRSF11A, BAMBI, ADPRH, FGF13, CBX8, SOX9, LAMP5, KANK3, VGLL4, UMODL1, GNAI2, KCNB1, SYT16, LYPD1, GBX2, PCDHGA1, ZNF385D, JPH4, MTUS2, EPO, ZSWIM2, TUNAR, KLRG2, PF4, DLGAP3, AMPD3, KCNIP1, HOXA13, NR4A1, SOX14, FOXD4L1, CIBAR2, THSD1, DYSF, TCF4, VAX1, NMUR2, ACP7, ARHGDIB, DNAJB12, GALC, SPTBN4, MISP, SECTM1, MNDA, LRRK1, SLC12A5, FZD5, JDP2, FBXL2, NR2E3, KRT15, TRIM32, TMEM86A, SRI, VWA3B, ANK3, NCR3LG1, FES, ANKK1, TMEM240, SERPINB13, ECHDC1, TMEM154, FEZF1, IMP4, SLC30A10, RASSF10, EPHA3, ELFN2, NKAIN1, TRPM2, ANK1, TFR2, B3GNT5, KLF14, CHST7, DISP2, MAL, GSX2, CNN3, FOXA1, BMPR1B, GSN, CLXN, TMEM59L, FRZB, HSPB6, FAM13A, AGTR1, RNF220, UBD, PTP4A3, PRKX, LMF1, PCYT1B, CCNP, CHODL, GPX5, NEXN, SHISAL2A, OSBPL9, TPM1, CBX4, SORD, KCTD1, CRYGN, ZNF136, ADIPOQ, POU4F3, NEFH, CDH13, PCDHB16, ZNF496, ZNF486, ZNF578, OXR1, GPR156, KCNIP2, ASCL1, LPL, IGF1R, ASS1, KLF13, JAKMIP3, SRARP, AP3B2, CHN2, MCCC2, FOXC1, CBR4, KCNN2, GSDMD, PMEPA1, BCAT1, PAX5, CD44, EXO5, PRDM6, WNT7B, FFAR4, PTGDR, ASB18, SIX1, ID2, LHX2, TRAF1, PDGFRA, MSX2, GPR176, HNF1B, NEUROG1, HECW1, SLC44A5, GMPPA, DLX4, FAAP20, ESR2, CXCR4, TMEM209, FOXF1, HSPA1B, RCSD1, PTCH2, DACH2, CTNNA2, LHX3, SOX5, CABLES1, TRIP10, SLC10A6, RRAGC, ESR1, CTSZ, GALNT18, ZNF775, POU3F3, S100P, PABPC3, KIF19, LMX1A, ALOX5, SFRP1, GREM1, ZNF132, F3, ZC3HAV1L, MAJIN, TGDS, CCNA1, PCDHGA7, SLC2A11, ARSI, BRD9, PSMD14, H3C3, SYNPO2, TFAP2C, VPS26C, H4C12, RPRM, PLXNC1, SNX10, TNFAIP2, PPARGC1A, CELF4, QPCT, H3C6, SHQ1, KLK12, GAS2, SPRY1, ID3, ADAM32, CACNA1H, TDRD10, FABP3, FBLN2, GSTCD, DMRT2, MEI1, ACTN2, FAM174B, CDH23, PCSK1, NKX2-3, ACACB, RADIL, KCNJ10, ARHGEF16, FOXF2, ROBO3, ALOX12B, IGF2BP1, DTNA, FMN2, LDHD, SLC44A4, B3GNT9, OLIG2, TRIM71, ANKRD34A, SRRM1, LSAMP, AARD, GRM2, C1GALT1C1L, ALOX15B, ATP2A3, LY6H, CPT1A, NEK9, THBS2, ENKUR, ZNF296, NDUFS6, SCIN, DMBX1, WIPF3, SLC60A1, CLCN4, CATIP, SRD5A2, ACSL5, MAP6D1, TNFAIP8, ADD2, NCOA2, CACNA1D, GLT8D2, SCAND3, RHBDD1, PPARGC1B, HTRA4, MFSD2B, B4GALNT2, ADAMTS1, FBXL16, EMC4, ID4, ZNF311, CYP1B1, SLC36A4, DDI1, ABCC3, CHSY3, ISL1, DRD4, MLNR, TMEM37, SNX16, EGR4, SMPD3, CCDC178, SKAP1, STOX2, VWA5B1, SEPHS1

Column: can-22-2236_supplementary_data_suppst1-st7.xlsx-S7-Unnamed_12
Caption: Supplementary Tables  Click here for additional data file
Genes (101): LRP5, TOX3, CPA6, PLEC, ANKRD45, TTLL2, DCHS2, COL6A5, PRKAG2, ATP10A, SLC38A4, PDE10A, NET1, VAX1, SH3PXD2A, HAND1, CGAS, FBRSL1, MAJIN, PDE4D, ARMCX4, PTPRN2, ZNF608, PGCKA1, SH3BP4, IKZF1, TNS3, IGDCC4, CTSC, EBF3, SIAH3, TOP1MT, FMN1, ACVR1B, WDR37, KCNB2, ADD3, ADARB2, TRIM2, CARD11, SLC35F4, LEPR, ARHGAP44, KCNQ3, GDA, CXCL6, AFDN, USP7, COL14A1, NEDD4L, CMBL, ARHGDIB, RBFOX2, ANO2, LRCOL1, COL18A1, PXN, CPNE8, CHD3, WNT2, PRR4, IGF2BP3, SOSTDC1, LINGO3, SACS, PPP1R3C, WWC3, HSPB1, PRDM16, JAKMIP3, EYA1, PLXNB2, PF4V1, VOPP1, NXPE2, PIPOX, ACKR3, NSMCE1, CNP, SHH, VANGL1, SRGN, AOAH, DGKB, SIPA1L1, NPY, ZNF521, XXYLT1, SLITRK2, ZBTB32, H1-3, TNR, C14orf39, SH3D19, SPTBN4, FAM124B, EXPH5, GREM2, ANKS1B, GRIA3, FAAP20

Column: can-22-2236_supplementary_data_suppst1-st7.xlsx-S7-Unnamed_22; can-22-2236_supplementary_data_suppst1-st7.xlsx-S7-Unnamed_23
Caption: Supplementary Tables  Click here for additional data file
Genes (164): AFDN, CGAS, PLXNB2, WDR37, SPTBN4, LEPR, SP140L, HEXA, GREM1, SRGN, THPO, PARP8, WNT2, PTPRN2, ACVR1B, IL15RA, CNP, ACKR3, C19orf33, VAX1, ARHGDIB, ELAC2, TADA1, CMBL, MSX1, PGCKA1, ZBTB32, CTSC, FREM3, FIGNL1, ADARB2, FOXD3, MANSC1, KCNQ3, CPNE8, CARD11, LRP5, APAF1, IGDCC4, PF4V1, H1-3, STARD13, SEC61A1, TOP1MT, HOXB3, CHD3, SH3PXD2A, NEFM, STYXL2, JAKMIP3, SEMA3C, GSTP1, NTF3, SHQ1, NPY, PEBP4, COL6A5, SH3BP4, MRM1, EIF2B2, ZNF92, MARCHF11, SLC35F4, FZD7, KDM8, ELFN1, TOX3, OR52E8, ANKRD45, ZNF608, NDN, PEAK3, AOAH, BTRC, TMEM190, LORICRIN, CLCN4, ST8SIA5, CARHSP1, XXYLT1, SEZ6, ANO2, TTLL2, IRS2, CFAP144, IGF2BP3, IKZF1, CPA6, DGKB, TMEM86A, PLEC, DCHS2, SHH, ANGPT2, KCNB2, VANGL1, FMN2, RGMA, GDA, EXPH5, COL14A1, CXCL17, CCND1, NET1, SLITRK2, CXCL6, FBRSL1, ZNF521, OR4E2, SH3D19, RFPL2, COL18A1, CXXC5, SIAH3, FAAP20, SLC37A1, TMEM18, SOSTDC1, NUDT14, C14orf39, PXN, NXPE2, HAND1, KCNA6, MRPS23, KLF15, SPTBN1, ALX4, POMP, TNS3, WNT10A, RASA3, PLXNC1, PRR4, PDCD1, HHEX, EYA1, MAJIN, SIPA1L1, PPP1R3C, SEMA3D, GSE1, SACS, NEDD4L, SLC16A1, VOPP1, GRIA3, FMN1, LRCOL1, PDE4D, DUSP5, FAM124B, PPP6R3, NUMA1, SLC38A4, TLX3, RBFOX2, SHOX2, MGAT5B, TNR, ZC3HC1, HSPB1, HNRNPH2, ASB15
